Paper: PMC8690928 (part 4 of 7)
Source: Rummagene, which extracts columns of genes from supplementary tables. Genes are given as human symbols even where the study used another organism, and not in the table's order.

Column: thnov12p0459s5.xlsx-Sheet1-Unnamed_21
Caption: Supplementary dataset 3  Click here for additional data file
Genes (2411): PLEKHA7, PUS10, SLC25A42, ABCC9, USP2, TARS3, NSUN7, F11R, ALDH4A1, CYP3A7, MLKL, CDK18, NR4A2, SSTR5, TBL2, YWHAB, FAHD2B, STX6, MAK, SRCIN1, DUS3L, MOB3A, RBM3, CDH22, ZNF333, GPR132, ECHDC3, ITGB1, MCRS1, GJA3, SLC9A5, ASMT, SERINC4, OPRK1, DCST2, UNKL, ARHGDIB, CBY1, YES1, PKD1, MAP3K4, PAPSS1, SCTR, CCS, ARMC2, CDC25B, OGFOD3, HOXA9, PPP3CA, LHFPL6, DCBLD1, QTRT2, PCBP3, PTMA, ANO3, PRRC2B, TXNDC17, WDR36, FOXL2NB, IL13RA1, AIFM3, CYP1B1, OR51G2, TREML2, HDAC9, CNTN1, IQGAP2, ZBTB34, NAV2, COL9A3, PIWIL4, ORC4, TBC1D31, ZNF787, UAP1, CILP2, SLC5A10, PTCH2, CHD1, CTBP2, HEATR6, POLR3A, GSTA4, TGM5, CTTNBP2NL, MAP3K5, RRM2, ESR1, SLC4A5, C9orf40, ZP1, TMC5, GTSF1, NOM1, ESRP2, TWSG1, DHRS11, ZIC4, ZNF875, SYNE1, TEX264, CATSPER1, FAM90A1, GRSF1, LHX2, ELP2, RPS29, ALG12, FHAD1, SAYSD1, NPDC1, KRTAP19-3, TUSC3, SYNGAP1, FMO4, NMBR, C3, NADSYN1, ZFP82, GCFC2, MTA1, DCAF12L2, TSC2, AMY2B, C8orf58, CTNNA2, RASL10A, S100A9, ESPNL, NT5C2, MACF1, PMEL, DCT, FAM178B, SLIT2, TMEM183A, VGLL4, XPO1, CNGA3, NFE2L3, FAM76B, QTRT1, SPOCD1, NUP93, ERBIN, MFF, SLC2A11, ACVR1, ARNT2, EIF4G1, CD47, SP100, PDZK1IP1, SLC25A29, MYO1C, PPIH, TMEM33, ZBTB7C, RBM45, OSBPL7, PHF7, COMMD4, ENOSF1, TMPRSS11D, TCAIM, MEIOB, CTIF, A2M, CMC1, DNAJC11, SCAMP5, SNAI1, FGD6, RADIL, AKAP13, MEIS1, TRMU, DIP2B, GRB10, TRAF3, POLE2, PI4KB, CDK11A, IFRD2, BIRC3, NARS2, CTSE, RGS8, HS3ST3B1, CPAMD8, PXDNL, HMGCL, F7, TOP6BL, RRAGD, C5, MYZAP, LRATD1, KRT86, HEATR4, IRF8, FAM216A, GCLC, WNT5A, HOXD8, CRIP3, DCHS2, DPY30, B3GNT7, SULF1, FBRSL1, CUX2, C14orf39, PPP1R35, TADA2A, KDM3B, HIBCH, SLC25A1, ARHGEF28, JMJD8, CAB39L, PIGG, CASP2, EVX1, SLC5A11, RANBP9, TRARG1, CNRIP1, ODC1, UBL5, CGAS, CCDC90B, ADCY9, IFT38, HOXA11, PRIM2, DPYSL3, SP140L, FGF13, DDX50, GBE1, TUBA8, SH2D4A, ICA1L, SLC12A1, CACNA1A, MAU2, LRRC57, SLC51A, C1orf94, GLS, KCNIP4, VAX1, PCDH7, SURF1, TFAP2B, NSUN3, SORL1, ZNF324, NOP2, ENTPD6, SLC12A6, GRID2IP, AFF1, MT1G, STIL, MIPEP, MLEC, AKAP6, TMEM95, FAN1, ST8SIA1, GPC2, ATM, BLTP2, LRRC56, GFM2, UBL7, CYP27C1, GAD1, FOXP1, EHD1, GRM7, WT1, TTC17, ZNF677, TSTD1, ITGB5, VPS28, SYNJ2, LEMD1, BMP2, LUC7L, BBOF1, RAD51B, HECTD4, EFCAB13, ZFHX4, MATN2, RASEF, PPP1R1B, NHLRC1, SARM1, MSX1, CFAP53, IQCK, GNAS, C17orf67, EPHA10, SLC34A2, TMEM234, SEL1L2, BAP1, AGXT, PFKM, L3MBTL1, CLDN11, RRP36, POLR2J3, SRCAP, RTN4R, VWA5B2, PIF1, SHANK2, DMP1, GATC, MMP17, ASPSCR1, SLC1A6, CAMSAP1, PPP3CB, S100A13, SLC34A1, CPB1, METTL22, PET117, POLA2, BCR, TAF4, AMOTL1, LOXHD1, RGS20, GFRA1, IL27, EFCAB12, JPH4, KRTAP4-6, FFAR1, BABAM1, ARHGEF4, NR3C2, ARMC3, RAD9B, EIF4E3, TBX1, CNTRL, TM4SF18, KLC1, LEPR, COL9A1, TRAPPC11, FDFT1, CXXC5, SNTB1, RNASE7, AVP, IL12RB1, FGFR4, MB21D2, LETMD1, USP45, ZNF880, ZDBF2, RASGRP1, SUCLG2, ARL14EPL, GRB14, PNPLA3, GRHL2, NLRC5, SGCE, OR2T8, USP9X, SCAI, ZNF682, MAFA, MPL, PTK2, MMP20, EVC, AQP7, NT5E, SLC18A2, POPDC3, PTK2B, GMNC, INPP5J, TRIM36, HOOK2, LEFTY2, OLIG2, MMS19, RDM1, ZFP69, DECR1, BLCAP, CELSR1, CRACR2A, WDR83, SEMA4A, DDX51, RDH13, CBFA2T2, PDPN, LARP4B, WDR70, INSL4, USF3, NPTX2, NAALADL1, TMPRSS13, PEX12, ESD, CRISPLD1, ADAMTS19, ITGB6, PPM1N, ANKRD13C, ISG20, ELL2, UBR5, CAD, PPP1R12A, POM121, SLC27A1, RUNDC3B, ANKRD27, ZC2HC1B, GNA15, ARMH3, TMEM192, TET2, MARK3, ADGRB1, COMMD5, TSNAXIP1, ZNF558, DNAJC18, PRCP, LPCAT2, MTMR4, RWDD4, C1QTNF6, HTR2C, GRIN2A, AIFM2, MYO18A, EPG5, ARRDC2, RAP1GAP, SPAG6, TFAP2A, AMPD3, RSRP1, ERICH1, SCLY, ATOH8, ACVR1C, CNR1, APTX, NRXN2, IFNG, PRKRA, C4BPB, MAPKAPK3, SLC38A2, SCP2D1, TRANK1, RAB8A, ADAMTSL5, PPP6R1, SRC, USP19, TMEM200C, TUT1, LRIT3, SYNE2, RNF220, TUBGCP5, RPN1, GATA6, NUP42, RAB3D, MOK, CPSF3, SRBD1, ALMS1, ORC2, HOXA7, B3GAT3, MINAR2, DRC3, MORC3, MIS18BP1, PAQR4, COPS7B, PGM1, TANK, UQCRC1, SMARCC1, CEPT1, PDGFD, BRI3, DNPEP, CERS3, PPOX, MAPK3, ABI3BP, ZNF331, SMC6, MAD1L1, RFTN1, LTBP3, SFPQ, CAV2, CFTR, PYGB, SLC75A1, IL15RA, FKBP9, FNBP4, GFM1, GATM, TTLL10, BTNL9, ADCYAP1, SETD1A, ATAD2B, MYCBP2, CDYL2, PPCDC, SERTAD4, DEPDC5, ZNF628, RPGR, AKT1S1, TLK2, RNF24, TRIM13, CALHM5, SLC15A3, ADAMTSL1, FAM177B, SNX11, SLC7A3, HSP90AA1, VWA3A, B4GALT1, RSRC1, ARPP19, CRYGD, PRR5L, GALK1, FUS, PHYH, FBXW12, KRTAP6-3, SLC20A2, PCDHGA12, PROCA1, DEPDC1B, IPO5, PJVK, CELSR3, SERPINB4, TUBD1, MMEL1, GNL1, PRKCH, DUSP28, ATG13, TENM2, KCNAB1, ABHD17A, CLEC10A, CLMP, ZHX1, VAV2, CTC1, HCLS1, DNMBP, ARHGEF39, ZFP64, TGFBI, AOC3, NUBPL, RPL36, PAXIP1, SYTL2, RAB4B, SYT12, TRIM22, WBP2, ADAP1, COL4A6, AGFG2, CEP112, UBXN6, LYZL4, CCDC152, SLC6A11, ADAM22, KIAA0753, ABCA4, IFT43, DUSP16, FILIP1L, CTHRC1, LIPA, LINGO3, MBD1, TEPSIN, ANKHD1, EGFL7, CAVIN3, ACTB, CSGALNACT1, IFNGR2, PSD, SMTNL1, CGB7, GDF1, RNF32, DHRS3, HSPG2, NOL11, ILF2, RBPMS, LOXL2, MIA2, SYNGR3, FRYL, ANKMY1, TBCA, S100PBP, SRD5A2, ADH5, HECW2, FEN1, RAB43, PLEKHG2, TMEM108, DMGDH, CTBP1, TRIAP1, HOXA13, SDF4, GRIP2, MIB2, SOCS7, RMDN1, KIF1A, AATF, TP53BP1, SUGP2, ST6GALNAC2, MRPS11, SLC9A3, DHCR24, EIF2AK2, APOBEC3F, CYP51A1, LRPPRC, KCNJ11, OR4X1, RPTOR, ILF3, PADI1, SOX6, ASCC3, TNIK, FECH, TCIM, APBB1, PACSIN2, CACNA2D4, SPECC1L, KCNK9, RPH3AL, GATAD2A, SARS2, SPSB2, POLE, H4C3, TPBG, PPP1R14D, TPD52L1, YJEFN3, ARHGAP42, HTR1B, TAGLN3, GALNT17, TPH2, RNF26, RRN3, PITX2, NOL6, RNF207, SIGLECL1, KCNF1, TMEM31, GABARAP, PLEKHJ1, KCNE3, SLC39A13, SND1, PUS1, POPDC1, UBR4, ZNF226, LCE2B, MOSPD1, MADD, UBAP2, BOLL, CNTN2, B3GALT1, CLUH, IZUMO1, EBF3, FNDC1, COMP, DNMT3A, PSMD9, CYTH2, GRM8, PTP4A1, TSC22D1, HOXC6, ATP2B2, FER1L6, IKZF1, NELFE, TM4SF19, TMEM39A, MAPT, MYO15B, SPOCK1, RPL30, RAPGEF5, GOLGA4, METAP1D, THNSL2, ADAM10, HSDL1, IZUMO4, TAF1, FAM151B, ANTXRL, ZNF687, ARFRP1, LIN7A, SELENOP, CAPZB, TTC7B, IL2RG, TP53I11, TBC1D7, NAB1, AKR7L, DIMT1, RC3H2, ACAP3, PYHIN1, ELF2, ARHGAP44, TRMT2A, JAG1, HBQ1, ATP6V1G1, LYSET, DYRK4, ANKRD6, SAT1, DOCK9, INO80B, PDE7A, ATF4, SIPA1L2, AK5, SFRP1, TAL1, SPMIP2, OCLN, ATP6V0A2, ADAMTS20, CCDC92, IL10RA, PSMD2, PIGQ, G3BP1, ARHGEF33, OSMR, CXCL1, MINDY4, QSOX1, FOXA3, ARFGEF3, CHKB, MRPL34, CPLX1, CCDC102B, EED, KANK3, DOCK6, NAA10, TAGLN, CALHM6, KIAA0930, ACSL6, NAV3, ALS2, PDCD2L, ZEB2, SEC31A, PDGFRB, KLF13, GDNF, SLC25A12, LTBP4, MTA2, WIPI2, DIXDC1, MCF2L, MRPS5, COL1A1, BICC1, ZHX3, C10orf71, RNF141, HLA-F, PRKAB2, EFCAB5, ZNF251, HOXB8, PIEZO1, GPR78, H4C12, SIPA1, ANO9, ACOXL, ATF1, FBXL16, MFSD1, DDX11, OPN1SW, MPHOSPH9, LIMA1, PLPP3, GUSB, BSN, MID1, RBM28, RRP12, FOXP3, GORAB, VN1R3, MDGA2, CPT1B, ZDHHC6, TERF2IP, IVNS1ABP, DGAT2, DPF3, MSMO1, FHL1, XKR6, SLC4A10, FCHSD2, PPP1R12B, SIPA1L1, CEP164, ZSCAN5A, EMB, FCSK, UBE4B, WRAP73, RPLP2, COP1, COX6B2, CENPS-CORT, WDR25, FTH1, RAD23A, AVPR1A, COG8, CLEC5A, SLC16A1, PTGES3, SLC35D3, HOOK1, LPP, GALR1, CYP19A1, ERCC1, RXRG, TNFRSF10A, CHD9, H2AC18, ADAMTS1, SLC25A40, NKAIN2, CTRB1, CLC, MTA3, MCTP1, FLVCR2, ASAH1, PSMC6, SDK2, EML3, CRYBB2, GBX2, SUCO, HOXD9, MPP2, FEZF1, ZFR, ZYG11A, NUP62, SPC25, ZNF385D, SSTR2, RHOXF2, CCNG1, ADCY3, AMZ1, INPP5D, ZNF541, BACE1, TRIO, MAP2, DCDC2, SLC4A7, ALG1, CCAR1, TRPA1, FOXK1, CBLN2, TJP2, NINJ2, TTC6, ANKRD65, PPFIA4, CD101, ADCY2, PTAFR, PPFIBP1, LPL, KLHL24, TNFRSF21, NTM, BLNK, TTC4, SHISA3, ZNF597, ZNF573, GATA3, SORBS2, ATP13A1, OSM, IKBKG, CKLF-CMTM1, PIGH, PRKCZ, TNRC6B, SRPRB, UCK2, DPH1, LRRC37A2, NMS, DHX58, PCMTD1, PLEK2, GLRX5, AARD, SULF2, BCL11A, HAAO, LEPROT, ELMO3, GART, DAPL1, GABRA5, HIC1, NSG1, CST6, CCDC40, CUL5, TNRC6A, PLEKHM2, ZFP36L1, ARMC8, ARHGAP4, TUBB6, DDX5, TRAFD1, MATK, FMO1, AFF2, ATP8B4, SPDYE4, TBC1D9B, REXO4, ETV5, VWA3B, MIPOL1, BEAN1, KMT5C, C16orf89, RAD54B, PIK3R3, CCZ1B, PIP5KL1, CNTNAP2, PLIN1, TAF7L, HOXC10, CCAR2, AVEN, ADGRE2, RASGEF1A, TAMALIN, SLAMF7, PLEKHB2, NEFH, CEP85, UNK, SPAG11B, GLT1D1, COPS9, DTNA, CHID1, PARP15, P4HB, RAPGEF2, IQSEC3, SERPINB11, OR5AU1, SMAP2, NGLY1, FMNL1, PSME4, TP53, PGAM1, ZBTB12, ALDH9A1, NAGPA, CCDC85C, RNF145, OR9A2, CFAP221, SAG, CLK3, BHMT2, ZNF836, NODAL, RYR2, LZTR1, MGRN1, EPHA6, NETO1, SIPA1L3, IGSF10, MYOM2, PPP6R3, FBXO6, DNAH10, RTKN, RALGAPB, PCDHGA11, HOXD1, NFATC3, ZNF514, BKGD, ADAMTS13, DHPS, RIN1, H4C16, SLC9A8, ZNF500, EVX2, PPL, PLCE1, EHMT1, NELL1, NRN1, GRIN2C, SLC36A1, MAN1A2, SLCO4A1, THOP1, PEX3, SPRED3, HJV, ADGRB2, PHKB, IL16, PPM1B, PKD2L2, MBD5, UTP6, CXXC1, UGT2A3, LCP2, YIPF2, SCAP, MANSC1, FOXD1, MTRFR, REV3L, AREL1, RAPGEF3, STIM1, DCAF5, CIBAR1, LPCAT3, SCUBE2, DDX4, SH3BP4, APBA2, EXOSC7, ABCB8, POR, FAM234B, TAF1D, AKT1, RPS6KA2, ICAM3, NPY1R, MCUB, TCP11, PKIB, YBX2, SLC25A21, TMEM87A, FXR2, BBS7, RNF157, SLC37A1, MEST, CPVL, KNOP1, CDK5RAP1, MYO15A, CD55, ANKRD18B, C19orf33, CEBPG, GAS6, PHACTR3, ADA2, CCDC190, TLE4, IKZF4, MOB3B, SLC35A1, ZMYND15, SKI, MYO16, LLGL2, ITK, INTS6L, WDR72, EFCAB6, BCAR1, SF3A2, ABCC12, FUT8, SPANXC, WDR74, CADM1, C10orf67, CARD8, LACTB2, SALL4, DYRK1B, NECTIN2, DEUP1, CCDC138, MATN4, HOXA3, SPG7, ANKS1B, PPM1J, PGPEP1L, IPO11, HECTD3, CNOT4, ITGB1BP1, DYSF, FHIT, MAP3K13, HOXD3, FICD, CDK19, ADGRA2, ACOT11, PEX19, DDAH1, FANCA, EIF3A, SLC12A9, AMER1, M1AP, FGF5, BMP4, HDDC2, PPM1L, PIK3CA, SYPL2, ENPP6, SEC31B, CHFR, PKM, DGKG, RBM41, SLC66A1, HOXC9, DHX40, ACAN, NKIRAS2, ARHGAP10, FEZF2, SLC35E1, RMND1, HGS, SOBP, FAM107A, AKR7A2, BDP1, NAGK, HOXA5, STK36, RANBP17, MYO1B, NIP7, TIMM22, MAPK10, MAP6, RASSF8, DNAI3, ZFYVE21, PRR20A, CYFIP1, TMPRSS2, CHSY3, RABEP2, BCAM, KLF6, SLC25A32, DHRS1, DOK6, MUC13, ARMC1, ZNF730, ANKRD44, BCKDHA, STRADA, PIM1, SYCE2, ANKLE1, IGSF11, SYNPR, RIN3, COPS8, KRT26, AQR, IRX6, S100A6, SLC8A3, APP, KCTD15, QSOX2, FAM43B, AGBL5, CHD8, AAGAB, LRRIQ1, LHX9, TEX30, KCTD6, C6orf132, KANK4, LTB4R, ACOX3, LIG1, GAR1, ZNRF3, CYYR1, NOP9, CRYGN, TJP1, TUBG1, TNKS, NBPF1, PAX9, RASA4, CHL1, ITIH6, NPLOC4, ATN1, MYEOV, CDC42BPG, PPP1R37, PTGER4, GMPPA, GTF3C5, CEACAM8, CEP57, SFI1, GNPDA1, TENM3, TRIM43B, DAW1, SH3RF2, FAM193B, TAC1, KCNMB2, EPC1, AKR1E2, NAPRT, PDE4DIP, DCUN1D4, DBH, KDM6A, PPFIA2, SIL1, EMX2, CHUK, TRIM45, ABCA13, PRKG2, STAP2, TAF6, LONRF1, MRPS18C, GAB1, TLX3, RND3, CDC25A, MGAT5B, DGKQ, TRPM3, IGDCC4, SH3KBP1, ZFP3, SPATA31A5, CMKLR2, TNK2, TMPRSS4, PLD3, SAMD14, PSMC4, GAREM2, RNPS1, CIMAP1D, OGFRL1, AJAP1, GPATCH2L, ARPP21, USP44, FOXB2, MAPK9, CPED1, UROD, PTPRU, CEACAM6, CD6, EML6, TNPO2, SAMD13, TGFBR3L, USP35, HHEX, XRCC3, EML2, IRGC, ANHX, PTP4A3, POMT1, BCL2L11, IL12A, STK10, GSX1, CFAP90, RYBP, NCR3LG1, NPR1, SH3BP5L, TBX3, RXFP1, SLC25A38, CSTPP1, CERS4, SLC8A2, LIAT1, EPN2, ZNF721, BSG, CYP2F1, FUBP1, B3GALT4, ZNF438, LRATD2, KCTD4, RPH3A, FSBP, SAMM50, TLR2, PLEKHA5, ENTPD4, FLNB, EFHD2, ABCA1, SLC26A2, SMYD3, NAA15, KCND2, NKX2-6, RPS13, DDX31, IRX5, EFR3A, NGEF, FNDC9, NEB, SLC10A7, FAAP20, RHO, NPAS1, LRRC23, RERGL, INTS8, ABHD3, CIT, CD300LD, OPA1, COL10A1, WDR7, CCDC25, PPP1R21, SLC38A3, RBFOX1, CLXN, TK2, PPID, SCG5, ITFG1, ANGPTL3, RFFL, SH2D3C, RHOBTB3, HAUS2, GPR146, ZGPAT, PPP1R12C, NSMF, ABCB11, NUDT6, AARSD1, CASZ1, OSBPL5, PKN1, ETV1, ATG16L2, RAB3IP, KLK11, CDC40, HOXD12, ATP1B2, SCARF1, BICRA, CENPU, TTC14, PPP2R2C, CDH1, DMRT2, MYO5C, H4C4, TBXAS1, ZNF800, WDPCP, AKAP17A, SAP30BP, PRSS50, RAB11FIP1, ABLIM3, ARFGAP2, ELAPOR2, ZBTB11, ALDH3A2, ENO2, NUP188, LCP1, TRIM71, MEIS2, ECT2L, ANKRD34C, SMARCAL1, PRDM10, TTC21B, ARX, ZNF384, TTF2, NCOR2, RBMS1, SIM2, PARP2, SULT2B1, PIANP, PYCR1, RFTN2, PTPDC1, D2HGDH, TRIM14, LRMDA, SAMHD1, SLC26A3, CDPF1, TNFSF14, GDF6, CREB1, PLEKHN1, CERS1, TARDBP, ZNF672, RAB27A, RPS7, KRTAP17-1, MUC5B, CD300LG, SPDYC, TINF2, TTLL5, STRN, MKX, SYCE3, GET4, MOCS1, PLCD3, HIRIP3, PCDH20, EHD2, COL4A2, DOCK8, RPS6KA4, SPTBN4, GATA2, CRB3, MYO7A, CDKL1, GPM6A, ALDH1A2, ZMYM2, PDE12, NHLRC4, FADS3, DAGLB, MYCBP, BCL2L10, MSC, CKLF, ZNF567, WWP2, YARS1, SVIL, CYTH4, PRXL2C, RET, EPHB4, CNOT1, IRX1, KLC4, NDUFB2, PTBP3, PI4KA, ABCC5, SRSF11, RBMS2, ARHGAP28, COPE, BRME1, TBC1D14, PHF19, CHLSN, IFITM2, MYO9B, FAM111A, AP1S1, ARMS2, KCTD3, DMXL1, GATA4, NR1H2, OLR1, NNMT, ARID3A, HYAL3, PPP1R3E, CHM, LIPH, ARHGEF10, ANGPTL5, ZBTB20, PLEKHH3, PRDM4, TMEM258, USP54, MTCL1, WAS, SERPINB8, SALL3, ZRANB3, IRGM, CIAO1, USP43, AGAP3, PROX1, UGT2A1, TANGO6, DLX6, CCKBR, PHPT1, NDUFC1, NUDCD3, SLC18A1, FCGR3A, DLEU7, SENP2, IQCJ-SCHIP1, RARG, MACROD2, DET1, MYO1A, TRIP13, PTH1R, RHBDD1, SLC25A45, DDC, CCDC177, MAN2B1, NLRP1, ZNF28, XRCC1, EPS15, HBD, EVC2, ZNF232, GALNT11, CYP4F12, BCL2, CLMN, CRKL, ZNF236, UBA7, SRRM4, TFDP2, TOP2B, ANKRD30BL, ABAT, SPHKAP, HERC5, PIP4K2A, ZNF488, ACSS3, VPS26C, EXOC1, LCT, UPP2, NCK2, SKIC2, SIM1, SPPL2A, CTNNA1, POLD1, NDUFS6, ABCA8, STUM, WNT7B, RTRAF, MCOLN2, PISD, PRDX2, SPATA16, ZNF782, ACVRL1, CCL28, MROH7, TULP3, KIAA1549L, SP6, FOXN4, AWAT1, NUBP1, BCLAF3, MAN2A2, HNRNPA1, SUPT16H, KIF17, PRKAG2, ITGAL, SRD5A1, SP5, S1PR2, AKAIN1, ALG10B, GRPEL2, RBFOX2, SLC19A1, PRDX4, PPARG, LACTBL1, SENP1, PITX1, RGCC, HNRNPM, DCK, PPP2R5C, ANKFN1, RGS12, DBF4, PTPRCAP, MLPH, REPS2, PPME1, CLRN3, TACSTD2, TMEM263, KLHL35, TPRA1, RHOJ, TUBE1, CCNY, ACAD10, PHAF1, CNP, DAB2, TGIF1, PRDM16, GPRIN3, CRK, HOXC12, PIDD1, ABCF3, MPRIP, ESRRG, NISCH, CHI3L2, ARHGEF16, AKAP10, ADAM32, OSGEP, NKX6-1, LRRC3B, MSX2, GIN1, DLK2, HMG20A, PPP1R13B, LGALS9, TCP10L, RIMS2, EIF4E, SLC39A6, TBC1D17, PTTG1IP, UQCC5, SH2D4B, KIAA0232, COL4A3, WFDC1, BMERB1, XPO5, IGF2BP3, AOX1, ABLIM1, DDX24, KATNIP, C2CD3, SYT14, GAS7, SPEG, DTX4, IDO1, GALNTL6, TIAM2, SLC25A2, EBF2, KRT15, PRICKLE1, DUSP23, CNKSR1, PATJ, ST8SIA5, SAR1A, OXT, KTN1, BRAP, ZSCAN29, FARSA, AK4, PTPN3, COG6, HLA-DQB1, BIRC6, YTHDF3, RNF135, R3HDM2, STRADB, CSPP1, SV2B, ITGA11, LHX8, FCRL3, LYLDT1, PRDM2, ALG14, MYORG, HOXB3, UBE3A, MAZ, POLD3, BAIAP2, CCDC68, BNC1, SLC39A1, TRIM58, LATS1, NECAB3, PPP3CC, CARS2, CRHR1, CUL3, ELAPOR1, TMEM132B, SLC2A14, RPS3A, TNR, TBC1D9, PCDHB6, OCRL, SYT1, LAMTOR1, OXA1L, SLC15A4, MACIR, GBP1, UNC13A, DDX23, SRGAP2, HENMT1, CCDC86, VCL, SMAD7, TRA2A, EDRF1, OR4N2, RBM4, B2M, ATF7IP2, GPC1, ARHGEF5, CDKL2, SCN3B, STRN4, IPCEF1, TMEM18, LCE2C, ANKRD31, KLC2, PAX1, TNC, PKD2, KDM2A, PLCXD1, CCDC88A, SPMIP8, TANC2, NABP1, CCND1, NCKAP1, GRK2, MCOLN1, ZNF527, CAST, PMAIP1, TMEM127, OXCT2, LZTS2, ZNF233, SLC45A4, GTPBP2, PLG, TRAP1, DCAF8, CLEC4G, SEMA5B, FOCAD, KCNA4, BDKRB1, MRPL36, ANGPT1, CREB3L4, PHF20, PHC1, ACSL5, ZNF841, RUNX1, HSPD1, KCNC4, FGGY, ART3, LPCAT1, CZIB, SCAMP1, SMURF2, SPINK7, ZMIZ1, FAM135B, MAP3K19, HMGA1, SLC43A1, ST6GALNAC4, ARHGEF7, TBR1, STX4, SMG8, COX16, TASOR, ELMO1, ZFYVE26, CFAP36, DYNC2I2, PGAP2, POLR3E, BCAR3, TBX4, RBM42, LILRB5, PDZRN3, RPS4X, FAM184B, PIK3R1, CECR2, COL4A5, SCFD1, MEX3B, ANKRD33, PDE4C, HRH2, HTR5A, C1QTNF9B, GSAP, SART3, IL17RC, CCDC57, DMD, ATP5PF, CDC42BPA, PCP4, BRD10, LSM14A, F2R, CFI, TNFAIP2, ZIC3, PPP4R4, TMEM91, FHOD1, VXN, DENND6A, ANKLE2, CAMK2B, FRRS1L, GADD45G, FAM53A, NCAPH, EVA1C, EEF1A1, THOC1, TPO, OLFM1, DVL3, MAP3K10, ELAVL3, CARMIL1, FARP1, ARHGEF10L, TBCC, HSF5, NBAS, WDR12, SYNPO2L, GLCE, VN1R2, HRAS, PITPNM1, PRSS36, DMBT1, CBLC, STRIP1, PIGS, MRPL11, PPIL3, SLC35B3, MRPL2, OR4F5, ANO1, TNFSF12-TNFSF13, BPIFC, SH3BP5, COL16A1, EPB41L3, PTX3, DENND2B, PSMD11, GOLGA7B, RBMX2, ITLN1, ASB9, WRN, FOXP2, SF3B2, NEFL, PLAAT2, SPG21, SCNN1G, MSI2, HNRNPLL, FRAT1, EVL, PCED1B, TAF3, FAM162B, SLC22A3, CASP8, PABPC1, CFAP70, GAPVD1, PLPP6, METTL3, IFT52, MICAL3, FBXO17, CIDEB, PPFIA1, TSG101, POLN, FAM187B, TMEM273, AP2A2, IRAK1BP1, SLFN13, LARGE2, FAABTP, SLC8A1, LBP, H3C11, ADCY1, NCAPD3, RAB31, PFAS, MAP1LC3B2, TRAPPC12, EXOC6B, MYL12A, PIGZ, MB, NECAB2, ITIH3, RAI1, PCM1, PRSS23, UBE2Q2, ENDOU, CHMP4A, FSIP2, MEGF8, INTU, RCN1, DPCD, TMEM214, GBP2, DLX4, NMRAL1, RNF114, UHRF2, TMEM260, ZNF395, MAP1S, YAP1, C1orf35, ANGEL1, GDF9, NPAT, KLHL2, EMILIN2, VPS13C, TAS2R7, RPL37, USHBP1, TPM1, CHST6, RANBP1, ERVFRD-1, ELFN2, CNPY4, BASP1, SYCP1, UQCR11, MNX1, SPATA18, HOXB4, NRG1, GSC, VCP, HMCN2, ZC3HAV1, S100A3, POM121L12, MT1H, UCHL3, WAPL, CEP95, BARHL2, AXDND1, ATP13A3, GPR83, UGCG, DPP10, PER1, SLC29A1, CSTF2T, MTMR7, GLUD2, CYC1, ARMC6, RNPEPL1, C11orf58, COMMD1, BATF2, GNG7, ADAM15, GRAMD1C, DPP4, DLGAP1, MAS1L, EPM2AIP1, SP9, PAXBP1, NANS, TBC1D24, LMX1A, TMEM222, MTNR1B, ZNF557, ZC3H12C, SHISA2, TYK2, PDE4B, AK1, LUZP2, ELF5, WTIP, ANK1, FMC1-LUC7L2, TLX1, BID, DAOA, PSG4, ATG2B, MRPS24, CFAP44, SPON2, KARS1, REV1, DLD, ACP3, CPSF4, OGT, LRP1, EHBP1, PRR23B, NPC1, SLC38A1, CHN2, SHISA6, RALGDS, LAT, TBCD, TDG, ADRA1A, PLAT, ATG4D, FHOD3, SIMC1, RALA, LRRK1, EIF3I, SORD, IL15, KRTAP22-2, CCPG1, CRACDL, DCHS1, PTH2R, ALX1, HACD1, MIB1, GABRB3, KCNG2, KIFC1, STK11IP, MTCH1, CSF3R, ZNF638, TMPRSS9, MALT1, THUMPD2, NLGN2, CCDC107, KCNAB2, S100P, CRBN, IL33R, TUBB4B, ADGRA1, ATG16L1, SNAP29, CTTN, ESRP1, KCNIP2, APOH, ADPRH, SSU72L2, CLPSL1, PCOLCE, MAP4, TCTN1, PIK3R5, KCNK4, L3MBTL2, LAMA1, RBX1, TBXT, PGK1, ITIH4, TESMIN, MTCL3, ISCA1, PDZK1, XBP1, IL7, SYMPK, CSMD1, CUTA, UBE3B, TM9SF3, PNPLA7, RABGAP1L, NRK, FHIP1A, NOL8, CXCL12, PVRIG, DYRK2, ZNF528, ZNF398, ZNF461, SCNN1A, ARL1, SERPINB1, ZNF816, RCAN3, CFL2, SDCCAG8, TBCK, F11, GOLGA3, RASGRF2, DRC5, HOXC4, C1orf162, C12orf56, CACNA1C, ANXA2, COLGALT1, ATP5F1A, SYCE1, NAV1, EIF2S2, RFC1, KIF1C, DMWD, IRAG1, PIK3C2B, NAA40, GATA1, ADGRG1, SAXO5, AFG2A, MIDEAS, TMEM169, TRAF1, MAP7D2, PHACTR1, GSTCD, NDUFA13, RCC1L, PRPSAP2, MYLK, GLYAT, PCDHAC1, DRD1, HSPA2, TCF25, GATD1, MYO1D, KYAT1, ZNF273, KAT6A, ELN, PSMA8, VSIG4, TMEM167B, AMPD2, SLC27A5, CTTNBP2, TPPP3, RAB35, PIEZO2, VSNL1, COL20A1, PHLDB1, RAP1GDS1, NT5DC2, TNFSF12, PIK3R2, S100A1, CHTOP, IBA57, HPS1, PRSS57, RORC, RIOK1, HIP1R, PAX6, ANKEF1, ERG, GALNT14, LAMA5, C6orf118, RAB10, GNL3, HAUS6, SLC30A3, TP73, COMMD9, DDX18, SURF2, OLIG3, CLTA, PXK, MARVELD2, HMOX2, LY6H, CTNNBL1, SLC19A3, TTI2, PTPRB, HOXB2, ACP6, EBNA1BP2, IFT74, CCDC32, SLC36A4, MBOAT2, XXYLT1, HEBP2, FNTB, RASIP1, S100A4, CLASP2, CYP46A1, CTDP1, PLP1, CCDC30, NAP1L2, RNF34, TIE1, R3HDM1, GTF2H3, FAM47E, CHCHD7, ERGIC3, SERPINA1, LDHA, NUDT21, HOXD10, HYPK
